Paper: PMC7882896
Source: Rummagene, which extracts columns of genes from supplementary tables. Genes are given as human symbols even where the study used another organism, and not in the table's order.

Column: Supplementary_Data2.xlsx-Sheet1-Correlation_genes_with_TCIRG1_in_the_GSE16011_dataset
Caption: and 716 genes were positively correlated with TCIRG1 in GBM in the GSE16011 dataset (**Table SII**)  Supporting Data
Genes (910): ABCC3 ABHD15 ABI2 ACADVL ACCS ACTN1 ACVR2A ACVR2B ADA2 ADAM22 ADAP2 ADGRA1 ADGRB3 ADGRE2 ADGRE5 ADO ADPGK ADPRH ADSS1 AEBP1 AGTRAP AIF1 AKAP6 AKT3 ALDH3B1 ALOX5 ALOX5AP AMN1 AMPD3 ANG ANGEL2 ANKRD46 ANTXR2 ANXA1 ANXA11 ANXA2 ANXA4 ANXA5 AP2S1 APBA2 APBB1IP APBB2 APOBEC3C APOBEC3G APPBP2 ARHGAP18 ARHGAP30 ARHGAP4 ARHGAP45 ARHGAP9 ARHGDIB ARHGEF9 ARID4A ARL11 ARL6IP4 ARMCX4 ARPC1B ARPC4 ARRDC1 ASF1A ASL ATE1 ATL3 ATP2A2 ATP2B2 ATP6V1G2 ATP9A B3GNT5 B4GALT1 B4GALT7 BCKDK BCL2A1 BEX1 BHLHE40 BLVRB BNC2 BORCS8 BRI3 BRMS1L BST2 BTBD19 BTRC C1QA C1QB C1QC C1R C1RL C1S C2 C3 C3AR1 C5AR1 CACNA2D4 CADM2 CALHM2 CALHM6 CALU CAMSAP2 CAPG CAPNS1 CAPZA1 CAPZB CARD16 CARD19 CARD6 CASKIN1 CASP1 CASP4 CASP8 CAST CAVIN1 CBR4 CC2D1B CCL2 CCR1 CCR5 CCSER2 CD109 CD14 CD151 CD163 CD164 CD1D CD276 CD300A CD33 CD37 CD4 CD44 CD53 CD58 CD63 CD74 CD86 CD93 CD99 CDCP1 CDK5R1 CEBPB CEBPD CELF5 CELSR3 CEP68 CEP97 CERS2 CFB CFD CFI CHD2 CHI3L1 CHML CHPF2 CIB1 CIDEB CILK1 CLASP2 CLCF1 CLDN23 CLEC2B CLEC5A CLEC7A CLIC1 CNOT6 CNPY4 COL1A1 COL1A2 COL5A2 COL6A2 COL6A3 COL8A1 COL8A2 COLGALT1 COPZ2 CORO1A CPQ CPVL CRB1 CRTAP CSF1 CSF1R CSF2RB CSF3R CSTA CSTF2T CTBS CTCF CTSA CTSB CTSC CTSD CTSL CTSS CTSZ CXCL16 CXCR4 CYB561 CYB561A3 CYB561D2 CYBA CYBB CYBRD1 CYFIP2 CYP27A1 CYTH4 CYTIP DAB2 DAP DCBLD2 DCLRE1A DCTD DDB2 DDX5 DEDD2 DEF6 DENND2D DENND3 DENND5B DHRS3 DLGAP1 DNAJC22 DNASE1L1 DOCK2 DOCK8 DOK1 DOK3 DOK6 DPP10 DPP7 DPYD DRAM1 DSE DTX3L DUSP1 DUSP23 DYNLT3 EDEM2 EFEMP1 EFEMP2 EHD2 EHD4 ELAVL4 ELF4 ELFN2 ELK3 EMB EMILIN1 EMP1 EMP3 ENG ERCC6L2 ERP29 ERP44 ESYT1 EVA1B EVI2B EXOC6 F13A1 FAH FAM110B FAM114A1 FAM117B FAM199X FAM20C FAM216A FAM217B FAS FBP1 FBXO11 FBXW11 FCER1G FCGBP FCGR2A FCGR2B FCGR2C FCGRT FERMT3 FES FGR FHL3 FHOD1 FKBP5 FLII FLNA FMNL1 FMR1 FN1 FNDC3B FPR1 FPR3 FRY FUCA1 FUCA2 FXYD5 FYB1 FZD1 FZD7 G0S2 GAA GADD45B GAL3ST4 GALM GATAD2B GBGT1 GCLM GDAP1 GDPD1 GLB1L GLMP GLRX GM2A GMIP GMPPA GNA15 GNG4 GNS GPATCH11 GPNMB GPR132 GPR183 GPR65 GPR84 GPSM3 GPX1 GPX8 GRN GSAP GSDMD GSTA4 GSTK1 GYPC H2AJ H6PD HACD4 HAMP HAVCR2 HCK HCLS1 HCST HDAC4 HDGFL3 HDLBP HEBP1 HECTD4 HERC1 HEXA HEXB HFE HGSNAT HK3 HLA-A HLA-B HLA-C HLA-DMA HLA-DMB HLA-DOA HLA-DQB1 HLA-DRB1 HLA-E HLA-F HLA-G HMGCL HMGCR HMGCS1 HNRNPA0 HNRNPA3 HNRNPH3 HSD3B7 HSPA6 HSPB1 HYCC2 IBSP ICAM1 ICAM3 IDI1 IDUA IER3 IFI16 IFI35 IFITM2 IFITM3 IFNGR2 IGFLR1 IL10RA IL10RB IL13RA1 IL15 IL15RA IL17RA IL1B IL4R ILK IMPA2 INAFM1 IQGAP1 IRAK4 IRF1 ISG20 ITGA5 ITGAM ITGB2 ITGB4 ITGB5 ITPRIP ITPRIPL2 JAK3 JMY JPH3 JUNB KAT6B KAT7 KBTBD6 KBTBD7 KCNQ1 KHNYN KIF3A KIF5C KIZ KLF12 KLF6 KLHL23 KLHL42 KPNA5 KYNU LACTB LAIR1 LAMB2 LAPTM5 LAT2 LATS2 LCP1 LCP2 LGALS1 LGALS3 LGALS3BP LGALS9 LHFPL2 LILRB1 LILRB2 LILRB3 LILRB4 LINGO1 LMF1 LMNA LOXL1 LOXL2 LOXL3 LPAR6 LPXN LRCH4 LRP10 LRRC25 LSAMP LSM11 LTBP2 LTBP3 LTBR LUM LY75 LY96 LYN LYRM7 MAFB MAFK MAMLD1 MAN1A1 MAN1B1 MAN2A1 MAN2B1 MAP2 MAP3K6 MAP3K8 MAPK8 MAPKAPK3 MAPT MBD2 MCUB MERTK METRNL MEX3A MFSD1 MGAT1 MGAT4B MGST2 MICA MICALL2 MICU1 MILR1 MKNK1 MLKL MMD2 MMP16 MMP19 MNDA MOAP1 MOB1A MRC2 MS4A4A MS4A6A MS4A7 MSL1 MSN MSR1 MT1E MT1F MT1G MT1X MT2A MTMR9 MUC1 MVP MXRA8 MYADM MYCN MYD88 MYH9 MYL12A MYL9 MYO1F MYO1G MYO5A MYO7A MYOF NADSYN1 NAGA NAV1 NBEA NCF1 NCF2 NCF4 NFATC2 NFKBIZ NIBAN1 NIBAN2 NINJ1 NLRP3 NMI NNMT NOD1 NOD2 NOLC1 NPC2 NPEPL1 NRXN1 NTAN1 NTRK3 NUCB1 NUDT21 NUDT22 NUPR1 OLFML2B OLFML3 OSBPL3 OSM OSMR OSTF1 P2RX4 P3H1 P3H2 P4HA2 P4HB PACC1 PAFAH1B1 PAK3 PANK1 PANK3 PARP10 PARP14 PARP9 PARVB PARVG PCED1B PCOLCE PDLIM7 PDZD8 PFN1 PGAP6 PHC2 PHF11 PHF20L1 PHYHIPL PID1 PIEZO1 PIGT PIK3AP1 PIK3CD PIK3CG PIK3R5 PILRA PITPNC1 PJA1 PLA2G15 PLAAT4 PLAU PLAUR PLBD1 PLCG2 PLCXD2 PLEK PLEKHA4 PLEKHM3 PLEKHO2 PLIN3 PLK3 PLOD1 PLOD3 PLP2 PLS3 PLSCR1 PLTP PLXNB2 PLXND1 PNN POLD4 PPCS PPIC PPM1A PPM1E PPM1L PPM1M PPP1R18 PPP1R3B PRDM1 PRKCD PROCR PROS1 PRPSAP2 PRR13 PRSS23 PSMB10 PSMB8 PSME1 PTCH1 PTGR3 PTGS1 PTP4A2 PTPN22 PTPN6 PTPRC PTX3 PUM2 PYCARD PYGL QSOX1 RAB13 RAB20 RAB27A RAB32 RAB33A RAB9B RABGAP1L RAC2 RALGPS1 RAP2B RAPGEF2 RAPGEF4 RARRES2 RASSF5 RBM12B RBM47 RBM8A RBMS1 RBSN RCSD1 REEP4 RELB RER1 REXO2 RFTN2 RGS1 RHBDF2 RHOC RHOG RILPL2 RIN3 RIPPLY2 RMND5A RNASE2 RNASE4 RNASE6 RNASET2 RNF130 RNF135 RNF144B RNF149 RNFT2 RPAIN RPRD1A RPRD2 RPS6KA1 RRAS RREB1 RTL6 RUNX1 S100A11 S100A4 S100A6 SAMD9L SAMSN1 SASH3 SAT1 SBNO2 SCAI SCAMP1 SCAPER SCG3 SCN3A SCPEP1 SDF4 SEC24D SEC31A SELENOM SELENON SELPLG SERP2 SERPINA1 SERPINB1 SERPINB6 SERPINB8 SERPINE1 SERPING1 SERPINH1 SERTAD1 SEZ6L SFXN1 SGMS2 SGSH SH2B3 SH3BGRL3 SH3TC1 SHANK2 SHC1 SHISA5 SHISAL1 SHPRH SIGLEC9 SIL1 SIPA1 SIX5 SLA SLAMF8 SLC10A3 SLC11A1 SLC15A3 SLC1A5 SLC2A10 SLC2A5 SLC38A6 SLC39A13 SLC39A8 SLC43A3 SLC66A3 SLC67A1 SLC7A7 SLC8B1 SLC9A6 SLCO2B1 SMIM3 SNX20 SNX9 SOCS3 SOCS7 SOX6 SOX8 SP100 SP140L SPAST SPATS2L SPI1 SPOCD1 SPRED3 SPTLC2 SQOR SQSTM1 SRGAP3 SRGN SRPK1 SRPX2 SS18L1 SSH3 SSR3 ST3GAL1 STAB1 STAT3 STAT5A STAT6 STEAP3 STING1 STK10 STRBP STXBP1 STXBP2 SUMF1 SUSD6 SWAP70 SYK SYNGR2 SYNJ1 SYNPO TACC2 TADA1 TAF10 TAGLN TAGLN2 TAPBP TBXAS1 TDRKH TENT5A TERF2 TEX264 TFEC TGFB1 TGFBI TGFBR2 THBD THBS1 THEMIS2 TIMP1 TLCD5 TLR1 TLR2 TM9SF3 TMC8 TMCO4 TMEM106A TMEM108 TMEM109 TMEM140 TMEM170B TMEM176A TMEM176B TMEM220 TMEM35A TMEM51 TMOD2 TNC TNFAIP2 TNFAIP3 TNFAIP8 TNFRSF11A TNFRSF12A TNFRSF14 TNFRSF1A TNFRSF1B TNFSF13 TNFSF8 TNR TOMM20 TOP2B TOR4A TOX3 TPD52L2 TPM3 TPP1 TRAM1 TRAM2 TREM1 TREM2 TRERF1 TRIM21 TRIM22 TRIM37 TRIM38 TRIM56 TRIM6 TRIP10 TRIP6 TRPV2 TSPAN4 TSPO TSPYL4 TWF2 TYMP TYROBP UNC80 UNC93B1 UPP1 VAMP5 VAMP8 VASN VASP VAV1 VDR VIM VSIG4 WAS WASF1 WASF2 WDFY4 WDR17 WIPI1 WTAP WWTR1 ZCCHC14 ZDHHC12 ZDHHC22 ZFP1 ZFP36 ZFP36L1 ZGPAT ZMYM6 ZNF10 ZNF184 ZNF248 ZNF25 ZNF253 ZNF510 ZNF704 ZNF711 ZYG11B ZYX

Column: Supplementary_Data3.xlsx-工作表1-Table_SIII_Degree_value_of_nodes_in_the_PPI_network
Caption: value of each node in the PPI network was calculated using the CytoHubba plugin (**Table SIII**)  Supporting Data
Genes (272): ABCC3 ADAM8 ADPGK ALDH3B1 ANPEP ANXA11 ANXA2 APOBEC3C APOBEC3G AQP9 ARAP1 ARHGAP4 ARHGEF9 ARPC1B ASCL1 ASF1A BACE2 BATF BCAN BCL2A1 BCL3 BCL7A BIN2 BIRC3 C1R C1RL C1S C2 C2CD2 C5AR1 CAMSAP2 CAPG CAPZA1 CARD9 CASK CASP1 CASP4 CASP8 CAST CAVIN1 CCL5 CCR1 CCR5 CD163 CD4 CD44 CD68 CDCP1 CDK5R1 CEBPB CFB CIDEB CLASP2 CLCF1 CLEC7A CLIC1 COL5A1 COL6A3 CORO1B CRB1 CRMP1 CSF2RB CSPG5 CSTA CTSA CTSB CTSC CTSD CTSZ CUL3 CYBB CYP1B1 CYTH4 CYTIP DAB2 DENND3 DLL3 DNASE1L1 DOCK2 DPF1 DRAM1 DSE ECSIT EHBP1L1 ELF4 F13A1 FAH FBP1 FCGR2A FCGR2B FES FGR FHOD1 FKBP11 FKBP15 FMNL1 FNDC3B FSD1 FUCA1 FXYD5 FXYD6 GMIP GNA15 GNG4 GPSM2 GPSM3 GRN GSTA4 GUSB HEXA HEXB HK3 HMGCR ICAM1 ICAM3 IER3 IFI30 IFITM2 IFITM3 IKBKE IL10RA IL15 IL15RA IL1R1 IL21R IL2RB IL4R IL6R IL7R IQGAP1 ISG20 ITGA5 ITGAM ITGB2 KDM1A KIF2A KIF3A KLHL23 LAIR1 LCP1 LGALS3 LGALS9 LHFPL2 LIF LILRB1 LILRB2 LILRB3 LMNA LPXN LRRFIP1 LTBP2 LTBR LY96 MAN1A1 MAN2A1 MAN2B1 MANBA MAP2 MAP3K8 MARCKSL1 MGAT1 MMP14 MMP19 MRC2 MVP MYH9 MYO1C MYO1E MYO1F MYOF NAGA NBEA NCF2 NCF4 NCKAP1L NOD1 NOD2 NOL4 NPC2 NRP1 NRXN1 OLIG2 P4HA2 PAFAH1B3 PIK3CD PJA1 PLAUR PLCG2 PLEK PLEKHO2 PLK3 PLXND1 PODXL2 PRF1 PRKCD PRPSAP2 PRR13 PSAT1 PTGER4 PTPN6 PYCARD RAB20 RAB27A RAC2 RAD21 RBM47 RHBDF2 RHOG RRAS S100A11 S100A4 S100A8 S100A9 SASH3 SCG3 SERPINA1 SERPINB1 SHC1 SIAH1 SIGLEC7 SIL1 SIPA1 SLAMF8 SLC11A1 SLC15A3 SLC7A7 SP100 SPAST SRPK2 STAB1 STAT5A STAT6 STXBP2 SYK SYNPO TAPBP TGFBI THBD THEMIS2 TIMP1 TLR2 TMBIM1 TNFAIP2 TNFAIP3 TNFAIP8 TNFRSF14 TNFRSF1A TNFRSF1B TNFSF13 TOP2B TOR4A TRADD TREM1 TRIM37 TRIM38 TYMP UBA7 UBE2E3 VAMP8 VASP VAV1 VDR VEZF1 WAS WASF1 WIPF1 WIPI1 YWHAQ ZC3H12A ZFP37 ZNF710 ZNF821

Column: ol-21-04-12514.nxml--A_CD8_T_cell
Caption: =0.600, P=3.50×10−17, TGFB1 (coefficient=0.690, P=4.3×10−24), STAT6 (coefficient =0.710, P=3.80×10−27) and STAT5A (coefficient =0.620, P=5.80×10−19) (**Table IV**)  Correlation between TCIRG1 expression with immune gene markers in GEPIA databaseGene markersIFR5PTGS2CD163VSIG4MS4A4ACCL2CD68IL10CD86CSF1RFOXP3CCR8TGFB1PDCD1CTLA4LAG3HAVCR2GZMBHLA-DPB1HLA-DRAHLA-DPA1NRP1ITGAXGATA3STAT6STAT5A
Genes (57): BCL6 CCL2 CCR7 CCR8 CD163 CD19 CD1C CD2 CD3D CD3E CD68 CD79A CD86 CD8A CD8B CEACAM8 CSF1R CTLA4 FOXP3 GATA3 GZMB HAVCR2 HLA-DPA1 HLA-DPB1 HLA-DQB1 HLA-DRA IFNG IL10 IL13 IL17A IL21 IRF5 ITGAM ITGAX KIR2DL1 KIR2DL3 KIR2DL4 KIR2DS4 KIR3DL1 KIR3DL2 KIR3DL3 LAG3 MS4A4A NOS2 NRP1 PDCD1 PTGS2 STAT1 STAT3 STAT4 STAT5A STAT5B STAT6 TBX21 TGFB1 TNF VSIG4

Column: ol-21-04-12514.nxml--Unnamed_1
Genes (25): CCL2 CCR8 CD163 CD68 CD86 CSF1R CTLA4 FOXP3 GATA3 GZMB HAVCR2 HLA-DPA1 HLA-DPB1 HLA-DRA IL10 ITGAX LAG3 MS4A4A NRP1 PDCD1 PTGS2 STAT5A STAT6 TGFB1 VSIG4
